Paper: PMC4753672
Source: Rummagene, which extracts columns of genes from supplementary tables. Genes are given as human symbols even where the study used another organism, and not in the table's order.

Column: NIHMS57574-supplement-data_tables.xlsx-Supplementary_Data_Table_3-Supplementary_Data_Table_3_Genes_mutated_in_40_or_more_of_the_exome_discovery_cohort_n_20
Caption: exome sequencing of 20 cSCC stratified by histological grade along with matched germline DNA (**Supplementary Data Table 1**)
Genes (67): MUC16, FBN1, NOTCH2, PCDHA4, SYNE1, RYR3, KALRN, SYNE2, RYR1, DMXL2, MAP1A, DNAH8, DNAH3, PAPPA2, CNTNAP2, TPO, LRP1B, NOTCH1, FSIP2, UNC80, RYR2, CSMD1, USH2A, MUC5B, ERICH3, APOB, CRACD, TEX15, PKHD1, DNAH5, CACNA1B, TTN, MUC4, PRB2, CSMD3, FLG, ZFHX4, SIGLEC1, DST, TP53, NEB, CACNA1C, CDH23, FLNB, GPR158, DNAH17, PCLO, XIRP2, SORCS3, DNAH10, FAT1, SPTA1, ADGRV1, CNTNAP5, CDKN2A, DNAH7, RELN, ACACB, COL6A3, MUC17, HRNR, ABCA13, OBSCN, DNAH2, SRRM2, HMCN1, KMT2C
